Gene lists read by software from the paper's tables and supplementary files (Rummagene). Names were converted to human gene symbols, whatever the organism studied; row order is not kept.

Genes (5): ATXN1, CBX4, ISOC2, KLF11, SIX1
Column: main.nxml-Table_2-Gene

Genes (146): ADAMTS2, ADCY3, ADCYAP1, ADGRL1, ADRA2C, AGRN, AHRR, APH1B, ATP2A2, ATXN1, AVPR1B, BCL11A, BRD2, BRF1, BRSK2, BUD13, CACNA1H, CASQ1, CAV1, CAV2, CD46, CDC25B, CDK2, CDYL, CENPU, CFL1, CHAC1, CHFR, CHST11, CNPY1, COL11A2, CPT1A, CPVL, CREB3L2, CTBP2, DMBT1, DNMT3A, DNMT3B, DYNC1LI1, DYSF, EGFR, EHMT1, ELN, EN2, F2RL3, FHL2, FOXA1, FOXA3, FRG1, GATA5, GGCT, GNAS, GNG7, H2AJ, H3C6, HDAC4, HIVEP3, HOXD11, HS3ST3A1, IFT22, IFT80, IFT88, IRX1, IRX4, IRX6, KCNN3, KIF1A, KIF7, KLF14, KLF2, LHX3, LRMDA, LRRC24, LSM3, MAD1L1, MGMT, MUTYH, MYOM2, NCOR2, NFIB, NGDN, NKX2-5, NR2F2, NR3C1, NRROS, NUP98, OR12D2, PAX6, PDP2, PLCE1, PLEC, PLPPR3, POU6F2, PPARGC1A, PRKAR1B, PROP1, PSEN1, PTPRN2, RBM19, RELB, RHOH, RNF223, RPS6KA2, RPTOR, SETBP1, SFRP1, SHANK2, SIX1, SKOR1, SLC17A7, SLC2A10, SLC30A10, SLC30A2, SLC35D3, SLC7A11, SLITRK5, SMAD3, SOCS3, SOX5, SPAST, SST, SYF2, SZT2, TACC3, TANK, TBP, TBX20, TBX3, TBXT, TCERG1L, TNXB, TSNARE1, TSPAN32, TSSC4, TTLL6, TXNIP, UACA, UHRF1, UNC5A, VAC14, VPS4A, WT1, ZIC1, ZIC2, ZNF331, ZWINT
Column: mmc2.xlsx-M-Unnamed_8

Genes (24): ADCY3, CAV1, DNMT3A, DNMT3B, EGFR, FOXA1, GNAS, H2AJ, H3C6, HDAC4, HIVEP3, HS3ST3A1, IRX4, MGMT, NCOR2, NKX2-5, NR2F2, NR3C1, PAX6, PPARGC1A, PTPRN2, SMAD3, TBP, WT1
Column: mmc2.xlsx-P-Unnamed_1

Genes (348): ABCB9, ABCC4, ABTB2, ACOT7, ACSF3, ADAM33, ADAMTS2, ADARB2, ADCY3, ADCYAP1, ADGRB1, ADGRL1, ADRA2C, AFMID, AGAP1, AGBL1, AGPAT1, AGRN, AHRR, ALLC, ALX1, AMN1, ANKAR, AP1M1, APH1B, ARHGAP22, ARHGEF10, ARHGEF28, ARHGEF33, ARMCX5, ASPSCR1, ATP10A, ATP13A1, ATP2A2, ATXN1, AVPR1B, BANP, BARHL2, BCAT1, BCL11A, BCR, BEND4, BRD2, BRF1, BRSK2, BUD13, C7orf25, CACNA1H, CASQ1, CAV1, CAV2, CCDC142, CCDC88C, CD46, CDC25B, CDC42BPB, CDH4, CDK2, CDYL, CEND1, CENPU, CFL1, CHAC1, CHD7, CHFR, CHGB, CHLSN, CHRDL2, CHRNB4, CHST11, CLBA1, CLEC6A, CNPY1, CNTN1, COL11A2, CPT1A, CPVL, CPZ, CRABP1, CREB3L2, CRPPA, CRYBA2, CSMD3, CTBP2, CYP26C1, DAB1, DENND3, DHX30, DIP2C, DISP2, DISP3, DMBT1, DNAH17, DNMT3A, DNMT3B, DSCAML1, DYNC1LI1, DYSF, EDARADD, EFCAB6, EGFR, EHMT1, EIPR1, ELAC2, ELL2, ELN, EN2, EPB42, EPHA10, ERGIC1, ESPN, F2RL3, FAM53A, FAT1, FBRSL1, FBXL16, FBXL20, FHL2, FICD, FIGN, FOXA1, FOXA3, FOXL1, FOXN1, FRAS1, FRG1, FRMD4A, FUT5, GALNT9, GANC, GARS1, GATA5, GGCT, GHDC, GNAS, GNG7, GOLGA3, GPR15LG, H2AJ, H3C6, HDAC4, HIVEP3, HOXC4, HOXD11, HS3ST3A1, IDI1, IFT22, IFT80, IFT88, IGSF9B, IL22RA1, IRF2BP1, IRX1, IRX2, IRX4, IRX6, ISOC2, ITIH3, KCNAB1, KCNB2, KCNG1, KCNN3, KCNT1, KIF1A, KIF7, KLF11, KLF13, KLF14, KLF2, KNDC1, KRT23, LDHD, LHX3, LIMCH1, LMF1, LRMDA, LRRC24, LSM3, LUZP1, LY86, MAD1L1, MAFK, MEAK7, MEGF11, MGMT, MMP17, MOB2, MUTYH, MYOM2, NAGS, NALCN, NAV2, NCOR2, NECAB2, NECAB3, NELL2, NFIB, NGDN, NKX2-5, NMD3, NOVA1, NOXO1, NR2F2, NR3C1, NRROS, NTM, NUBP2, NUP98, NWD1, OR12D2, PAX6, PCDH8, PCDHGA1, PCSK6, PDP2, PDXK, PEX26, PEX5L, PGM1, PITPNM3, PITRM1, PLCE1, PLEC, PLPPR3, POGK, POM121L2, POU6F2, PPARGC1A, PPM1G, PRKAR1B, PROP1, PSEN1, PSORS1C1, PTGDR2, PTPRN2, RAD23A, RAD51B, RAP1GAP2, RASL10A, RBM19, RBM20, RBP7, RELB, RHOH, RNF223, RPL38, RPS6KA2, RPTOR, RRAD, SACK1H, SAMD11, SCAND3, SEC16A, SELP, SEMA6B, SETBP1, SFMBT1, SFRP1, SH3TC1, SHANK2, SIX1, SKOR1, SLC17A7, SLC2A10, SLC30A10, SLC30A2, SLC35D3, SLC4A10, SLC61A1, SLC6A19, SLC7A11, SLITRK5, SMAD3, SMOC1, SMOC2, SMOX, SND1, SNX20, SOCS3, SOX5, SPAST, SPATA13, SPATA18, SPATA6L, SPON2, SPRY4, SRARP, SRCIN1, SST, ST6GAL1, SYF2, SZT2, TACC3, TANK, TASOR, TATDN2, TBP, TBX20, TBX3, TBXT, TCERG1L, TCP11, TMEM18, TMEM184B, TNFRSF19, TNRC18, TNXB, TRABD, TRABD2B, TRAPPC9, TSNARE1, TSNAXIP1, TSPAN32, TSSC4, TTLL6, TUBGCP5, TXNIP, UACA, UHRF1, UNC5A, UNCX, VAC14, VGF, VPS4A, VWA7, WARS1, WDR88, WT1, XPNPEP1, ZC3H3, ZC3HAV1, ZDHHC7, ZGPAT, ZIC1, ZIC2, ZMIZ1, ZNF107, ZNF253, ZNF267, ZNF311, ZNF329, ZNF331, ZNF395, ZNF423, ZNF469, ZNF77, ZNHIT1, ZWINT
Column: mmc2.xlsx-Q-Unnamed_8

Paper: PMC11520201
